Paper: PMC4073058
Gene lists read by software from the paper's tables and supplementary files (Rummagene). Names were converted to human gene symbols, whatever the organism studied; row order is not kept.

Column: gb-2014-15-4-r65-S13.xlsx-actin_cytoskeleton-Molecule_Name
Caption: score among the seven marks and examined the top 30 (Additional files 12 and **13**)  Additional file 13: Table S6Enrichment analysis of ChIP-seq differential sites. After the differential sites are mapped to promoter or gene body, the genes that contain the differential sites are uploaded to IPA for enrichment analysis. The enriched canonical pathways or customized gene lists are extracted. Each value represents -log10(P-value) of enrichment. Co-occurrence score (Additional file 7) is used to rank the pathways in descending order  Click here for file
Genes (230): ABL1, ABL2, ADCYAP1, ADRA1B, ADRA2A, AMOT, ANTXR1, ARAP3, ARF6, ARFIP2, ARHGAP8, ARHGDIA, ARHGDIB, ARHGEF1, ARHGEF17, ARHGEF2, ARPC1A, ARPC5, ATP2C1, AXL, BAIAP2, BASP1, BCAR1, BCL6, CALR, CAMK2B, CAP1, CAP2, CAPN10, CAV1, CCDC88A, CCK, CCL27, CD2, CD3E, CD44, CD82, CD8A, CD9, CDC42, CDC42BPA, CDC42BPB, CDH1, CDK5, CDKN1B, CDKN2A, CFL1, CLU, CNN1, COL5A3, CORO1A, CORO1C, CRK, CSPG4, CSRP1, CTNNB1, CXCL1, CXCL12, CXCL9, CYTH2, CYTH3, DAB1, DCC, DLC1, DLG1, DOCK2, DVL1, DYNLL1, ECT2, EDN1, EFNA1, EFNA5, EFNB1, EHD2, ELMO1, ENAH, ENG, EPB42, EPHA4, EPS8, ERBB2, EVL, EZR, F2, F2RL1, FGD1, FHL3, FLII, FLNA, FLNB, FLNC, FN1, FOXJ1, FPR1, FSCN1, FXYD5, FYB1, GAS2, GAS6, GDNF, GH1, GNRH1, GRID2IP, GRK2, GRP, GSN, HGF, HLA-E, ICAM1, IFNG, IGF1, IL2, ILK, INS, IRS1, ITGA4, ITGAV, ITGB1, ITGB3, JAK3, KALRN, KLRC1, KRAS, LIMK1, LLGL1, LPIN1, MAPK8IP1, MARCO, MARK2, MLST8, MRAS, MSN, MST1R, MTOR, MYH10, MYH9, MYO1F, MYO9B, NCK1, NCK2, NF1, NF2, NGF, NISCH, NRAP, NUAK2, OPHN1, PACSIN1, PACSIN2, PAFAH1B1, PAK1, PAK5, PALLD, PALM2AKAP2, PAM, PARD3, PARVA, PDGFA, PDGFB, PDGFRB, PDLIM4, PDLIM7, PDPK1, PKHD1, PLAU, PLCG1, PLEK, PLEK2, PPARD, PPP1R9B, PRKCA, PRKCZ, PRKG1, PTK2, PTK2B, PTPN1, PTPN11, RAC1, RAC2, RAC3, RALA, RASA1, RDX, RET, RHO, RHOA, RHOD, RHOJ, RHOQ, RHOU, RICTOR, RND3, ROCK1, ROCK2, S100A9, S100P, S1PR1, SDK1, SH2B2, SHC1, SHROOM3, SIPA1L1, SLC3A2, SMARCB1, SORBS1, SORBS2, SPARC, SPTAN1, SSH1, SSH2, THBS1, TLN1, TMSB10, TMSB4X, TNF, TNFSF15, TP53, TRIO, TSC1, TSC2, VASP, VAV1, VCAM1, VEGFA, VWF, WASF2, WIPF1, WNT3A, XDH, YWHAZ

Column: gb-2014-15-4-r65-S13.xlsx-growth_factors-Molecule_Name
Genes (14): AKT1, EGF, EIF2AK3, FGF2, FGF7, FN1, GHR, GIGYF1, GRB10, IGF1, IGF1R, IRS1, PIK3R1, TSC2

Column: gb-2014-15-4-r65-S13.xlsx-synaptic_plasticity-Molecule_Name
Genes (79): ADORA1, ADORA2A, ADRB1, AFF2, AGT, APOE, APP, ATP2B2, BACE1, BDNF, CACNB4, CALB1, CAMK2A, CAMK2D, CAMK2G, CAMK2N2, CDH11, CDK5, CNTN4, CPEB1, CRHR1, CTNND2, DLG4, DRD1, DRD2, DRD5, EGR1, EPHB2, ESR2, FMR1, GIPC1, GRIK1, GRIK2, GRIN1, GRIN2A, GRIN2B, GRIN2C, GRM1, GRM5, GSK3B, HRAS, HTT, KCNH3, KDR, KIT, KLF9, KRAS, LNPEP, LZTS1, MECP2, MME, MYLK2, MYO6, NCDN, NF1, NFATC4, NGFR, NTRK2, P2RX3, PCDH8, PMCH, PPP1R1B, PPT1, PSEN1, PSEN2, RAB11A, RAB5A, RAB8A, RASGRF1, RIMS1, S100B, SIPA1L1, SNCA, STAR, SYNGAP1, TNF, UBB, VGF, YWHAG
